Source: Rummagene, which extracts columns of genes from supplementary tables. Genes are given as human symbols even where the study used another organism, and not in the table's order.

Genes (8): ABAT CKB CLDN3 RILP SLC6A20 TMEM125 TMEM42 TXNRD2
Column: aging-12-104001-s006..docx-2-Variables_not_included_in_the_equationa_b_c_1
Caption: a prognostic correlation model among the nine robust prognostic factors using SPSS 22.0 software (**Supplementary Table 5**)

Paper: PMC7695399
